Paper: PMC9530945
Gene lists read by software from the paper's tables and supplementary files (Rummagene). Names were converted to human gene symbols, whatever the organism studied; row order is not kept.

Column: fvets-09-986329.nxml--Unnamed_1
Caption: were significantly different between healthy and DHD calves (|FC| > 1.5, P < 0.05; **Table 4**)  List of significantly regulated proteins in plasm of DHD calves vs. healthy cavesSERPINA3–7HPALDOBAFMTADA2BIGHMFGL1PRG4COL3A1C1qcC1QBCOMPHAVCR1IGHG2EBNA1BP2APOC4IGLV1–40CRISP3FN1SERPINA6F13A1JCHAINCOL1A1Igh-1aADAMTS13CIB1F13BIGKV2–29AFPLGBPIGRXDHHSPG2Lrmda
Genes (25): ADAMTS13 AFM AFP ALDOB APOC4 C1QB CIB1 COL1A1 COL3A1 COMP CRISP3 EBNA1BP2 F13A1 F13B FGL1 FN1 HAVCR1 HP HSPG2 JCHAIN PIGR PRG4 SERPINA6 TADA2B XDH
